Source: Rummagene, which extracts columns of genes from supplementary tables. Genes are given as human symbols even where the study used another organism, and not in the table's order.

Genes (15): TSC22D3, CNTNAP2, IL1RAPL1, FOXP2, CSMD1, LRRC4C, GLI3, CCSER1, DGKB, GABBR2, CTNND2, ZPBP2, NRG3, CSRNP1, NRXN1
Column: mmc1.pdf-0-Gene

Genes (21): PFKFB3, GK5, ADGRG2, UBAC1, CSRNP1, ENTPD1, TSC22D3, DBT, NR4A1, PXK, CSMD2, CLMN, IL1RAPL1, ADI1, TP53BP2, RBBP8, PPP1R14C, SHROOM2, NRXN1, YWHAH, RELL2
Column: mmc1.pdf-2-Gene

Genes (5): BCKDK, UBAC1, NRXN1, ADI1, ENTPD1
Column: mmc1.pdf-3-0_0415

Paper: PMC13634892
